Source: Rummagene, which extracts columns of genes from supplementary tables. Genes are given as human symbols even where the study used another organism, and not in the table's order.

Genes (10): ADAM10, CDH1, ENO1, FABP5, KRT19, KRT7, KRT8, MARCKS, MDK, SPINT1
Column: bjc2013157a.nxml--Gene_symbol
Caption: (Figure 2). Using this approach, we arrived at a shortlist of 10 biomarker candidates (**Table 2**)  Proteins secreted by UCB cell lines and upregulated in microarray experimentsKRT7MDKKRT19FABP5SPINT1ADAM10CDH1ENO1KRT8MARCKS

Paper: PMC3658509
